Source: Rummagene, which extracts columns of genes from supplementary tables. Genes are given as human symbols even where the study used another organism, and not in the table's order.

Genes (193): RD3L AGL PGK1 RABGAP1L MYL7 ANKRD1 ALDOA ITSN1 MB PFKP ATP6V1E1 ATP5IF1 TMEM163 PDLIM1 MYL3 CPNE3 SUCLG1 ARPC1A TERF2IP HMOX2 LMOD3 ICA1 VEGFA COX14 CMC2 MYOZ2 MYL12A ATP1A1 ATP5MC3 GYG1 TDRD5 TMOD1 NDUFA8 EIF1B ATP5F1A PRDX1 SAT2 NECAB3 ACO2 MICOS13 SMPX ATP5PD TRDN NTN4 TMEM14B DNAJB9 DPF3 CNN1 CGNL1 FAM162A APOBEC2 CYB5R1 ENO3 RASL12 TMEM50A NDUFB10 AEBP1 TECRL NDUFS2 XIRP2 APOO PKM VCL DUSP6 CYCS NDUFA12 FGFR2 WLS ENTPD6 SMOC1 COX7B TPI1 BNIP3 BCO2 TCAP GPX1 TPM1 TNNT3 MDH2 IDH3A CAV1 ATP5F1B SMIM1 TNNI1 SPAG7 MAPRE3 CPVL NEXN CD59 CRIP2 IGFBP5 SLC25A4 CASQ1 FGF1 CCND1 CNBP PYGB FABP3 SH3BP5 MGAT5 FHOD3 CHCHD10 PDHA1 ABAT CREG1 SLC38A1 NEK7 MYZAP NDUFS7 TAFA4 EDNRA PGAM2 CISD1 LRRTM3 TNNI3 STING1 PAIP2 UQCRC2 JUNB B2M BMP7 TRIB1 TCEA3 SLC2A3 GOT1 MPC1 TRIM55 ABRA SH3GL3 IGFBP7 PRSS35 LMOD2 LAPTM4B SLC25A11 PAM JUN ATP5F1C MDH1 RASD1 ST3GAL1 LDB3 FRY NDUFA6 EEF1A2 ATP5MC1 TPM2 ITGB1BP2 PLN TSC22D1 HRC GALK1 APOA1 MXRA7 ATP5PO NR2F2 LAMTOR5 SYNPO2L TXNIP NDUFV2 PRKAG2 ALPK2 CYSTM1 COX6B1 NEBL TRIB2 ATP5PF GHITM ATP5PB MFGE8 MTFR1L COX6A2 SEC11C MAP1LC3B AZIN1 MYLK3 FKBP4 CSRP3 CAV2 PPP1R12B CKMT2 ITGA6 ATP1B1 NDUFV3 NDUFA5 C21orf91 NKX2-5 TNNC1 ATP5MF FOS SDHB THAP4 MMP15 ACTN2
Column: 41467_2024_54337_MOESM7_ESM.xlsx-Transition_Zone-Transition_Zone

Genes (202): MDH2 CSRP3 MTFR1L CKMT2 AGL CNN1 SH3GL3 ITSN1 NDUFA12 MB PAM NDUFA8 NKX2-5 MYL9 ICA1 NTN4 GYG1 ATP5F1C IGFBP7 NDUFV3 NDUFA6 AEBP1 PPP1R12B PRDX1 TPI1 NDUFV2 GOT1 STING1 ST3GAL1 ACO2 SMPX AZIN1 NECAB3 TRIB2 TRIB1 TDRD5 FGFR2 ITGB1BP2 MAP1LC3B TNNI1 IDH3A ARPC1A ATP5F1B VSNL1 SDHB HRC SLC2A3 GALK1 RASL12 GHITM CYB5R1 CYSTM1 ATP5MC1 ENO3 TBX3 SEC11C CISD1 CREG1 FHOD3 RD3L ATP1A1 TCEA3 ALDOA COX14 ATP1B1 ABAT TXNIP B2M PRSS35 LAPTM4B TMEM163 MGAT5 MYLK3 ATP5PO LMOD2 CMC2 COX6A2 MFGE8 ATP5MC3 ERG28 FOS KRT18 BEX2 SAT2 CRIP2 SMIM1 IGFBP5 PKM HMOX2 RASD1 CD59 WLS NEBL SYNPO2L GPX1 FGF1 SPAG7 SLC25A11 APOO BMP7 SH3BP5 ATP5PB ATP5MF TMEM50A FAM162A EEF1A2 MMP15 LAMTOR5 MYOZ2 NEXN CPNE3 UQCRC2 CPVL ENTPD6 FRY COX7B TNNT3 LMOD3 TMOD1 NDUFS7 JUNB ALPK2 C21orf91 ACTN2 SLC25A4 PFKP MYZAP NDUFA5 PDLIM1 NDUFB10 BCO2 MDH1 EIF1B COX6B1 PDHA1 TSC22D1 MPC1 ATP5PF TPM1 ATP5F1A FKBP4 PYGB TRDN MYL12A CYCS THAP4 TECRL DPF3 APOBEC2 LDB3 TERF2IP FABP3 ATP5PD CHCHD10 CNBP EDNRA TMEM14B DNAJB9 PLN CCND1 BEX4 JUN RABGAP1L TCAP TPM2 PGAM2 ITGA6 TRIM55 PAIP2 LRRTM3 ATP5IF1 MYL7 TNNC1 CAV2 SLC38A1 PRKAG2 APOA1 NR2F2 MAGED2 XIRP2 TNNI3 PGK1 MICOS13 DUSP6 CGNL1 VEGFA NEK7 TAFA4 CASQ1 NDUFS2 SMOC1 ID1 ANKRD1 MXRA7 MAPRE3 CAV1 ABRA SUCLG1 ATP6V1E1 VCL MYL3 BNIP3
Column: 41467_2024_54337_MOESM7_ESM.xlsx-Transition_Zone-gene

Genes (81): NPPA SCN5A OBSCN SMIM5 OTUD1 PDE8B LRRC10 RAB3IP NUDT4 IER3 FBXO32 ACTC1 PRNP SIPA1L2 ACOT11 AK1 GJA5 FAM78A KIF26B NUAK1 EPHA4 SERPINF1 PLEKHA5 SNU13 VSTM2L FAM20A DESI1 PLCB4 PKP2 FGF12 RBM38 ADAMTS8 COL18A1 NPPB COL2A1 DKK3 DAPK2 PPARGC1A DAAM1 OSR1 MAST4 WNK1 FRAS1 XIRP1 CSRNP1 SYNPO PCDH7 CKB SFRP1 PLA2G5 SEMA3C MTHFR OSBP2 AQP1 PRKAR2B DHRS9 ULK4 NRXN1 COL6A1 RAMP1 PADI2 A2M GFOD1 DEPP1 KCNA5 MYOCD TGM2 LRRC49 B4GALNT3 PALMD PGM5 WFDC1 PITX2 SYMPK SUSD4 ADCY5 RCAN2 USH1C FLNC UQCRH ERBB2
Column: 41467_2024_54337_MOESM7_ESM.xlsx-Atrial-Atrial

Genes (126): RCAN2 CHCHD10 GFOD1 COL6A1 FAM78A SMIM5 CSRNP1 TNNI1 OSBP2 AK1 XIRP1 COL2A1 KIF26B ERBB2 PITX2 KCNA5 OBSCN NEBL SYMPK RYR2 VWC2 VSTM2L DAAM1 IER3 SLC2A3 PRNP TACC2 PGM5 DEPP1 ALPK2 MMP15 DKK3 ACTN2 SNU13 JUNB PDE4DIP PPARGC1A SYNGR1 MACROH2A1 PCDH7 LDB3 SFRP1 PLEKHA5 MT-ATP6 EPHA4 FHOD3 MAP1B ADAMTS8 PRKAR2B ANK2 PDE8B MRPL41 NKX2-5 SEMA3C SYNPO AQP1 RAB3IP ACOT11 FAM20A RAMP1 NUDT4 A2M B4GALNT3 DAPK2 PRKAG2 PKP2 HSPB7 MYLK3 NPPB OTUD1 FLNC DHRS9 TMSB4X TGM2 FRAS1 VASH1 RBM38 COL18A1 CMC2 TNNI3 ADCY5 NRXN1 ULK4 MYOZ2 QKI MT-ND4L SIPA1L2 NPPA TECRL FSTL1 WNK1 NUAK1 FBXO32 PADI2 MYBPC3 GAS6 OSR1 SCN5A MTHFR GJA5 MYOM1 PALMD PLA2G5 PAM MYOCD ATP2A2 MAST4 DESI1 TCAP PLCB4 RHOQ USH1C WFDC1 FGF12 LRRC10 UQCRH CSRP3 LRRC49 MT-ND5 ACTC1 DPP7 CKB SERPINF1 SLC4A3 SUSD4 RBM20
Column: 41467_2024_54337_MOESM7_ESM.xlsx-Atrial-gene

Genes (914): SRM MLEC SCD5 GPAA1 DEGS1 SNX7 FBLN7 LRRC59 COPRS CDK4 FUZ RBBP7 COPS3 NAA20 ZDHHC16 TTF2 SDC1 SDC2 RNASEH2A EIF4EBP2 POLR3K VMA21 SMC3 WDHD1 RNPEPL1 MYO19 PTBP1 NANS TMEM11 HAUS2 SSRP1 MGST1 DNA2 PPIF JPT2 NUP155 CHEK2 LAGE3 NT5M HTRA2 SAYSD1 CAMTA1 HLTF CLSPN PKP4 TK1 FEN1 NUP160 MCM3 IDH2 CNTLN IGF2BP1 NUDT21 HNRNPD PNRC2 ARID1A ANAPC5 DDX11 KATNAL1 SNX5 SANBR ACAP3 IFNGR2 TMUB1 SHMT2 MYBL1 GANAB FANCA SLC25A1 H1-5 E2F3 POLD2 SLC25A28 ADCK2 ZNF738 SPECC1 KLF11 AUNIP B3GAT3 POLR2J CDCA7L CEP131 ANKRD36C PGP NFATC2IP OSBPL8 CDC25A OXR1 DAXX PRPS1 SLC1A4 PNKP HADH MTOR LACTB2 SLF1 USP31 NANOS1 TRIM37 FADS1 UCK1 BRIP1 ZNF93 IER3IP1 ADGRA2 ADCY1 PSMC3 SMCO4 DCTPP1 RABL6 DNAJC9 PTPN18 CCDC137 AGAP1 MESD SCCPDH POLE3 CNPY3 SHMT1 TIMM10 EXOSC5 MAPK1 KLHDC3 MTHFS RPP25 MCM8 KBTBD2 XRCC5 CCDC15 FARSB ZGRF1 ENO2 ZNF704 PHF13 AUP1 ATP23 RB1 BCL7A PARP1 GNAI3 CSPG5 CEP63 ENOSF1 COMTD1 STIM2 EXO1 RPP30 NUP43 STAG2 MGME1 TBC1D1 C9orf40 CCDC82 SPTSSA RNF4 SF3A2 PPP2R3C TZMP1 HELLS SASS6 SSX2IP TSPAN5 MSH6 DUSP23 MCM7 SP3 MMD MRE11 PRKCSH DYNLT2B SLC25A10 FOXP4 UBE2M TMEM70 CTBP1 DPM2 PHIP MACROD1 BLM SLC43A3 PLCE1 ESCO2 CHAF1B ATP6V0E2 ARHGEF10 WBP11 PM20D2 RMI1 TPR PPM1G NCAPG2 SMC5 LRRC58 TOMM5 PRPF4 RMI2 XRCC1 PALM PCNA GLO1 BRIX1 CEBPZ CXXC5 TMEM109 GUCD1 POLD1 B4GALT2 VKORC1 ACTL6A EBP MRPS16 H1-1 MAPK9 RAB5IF AHI1 NASP SLC7A1 HNRNPL CCM2 FN3KRP KIF15 CIC IFRD2 FAM161A YEATS4 PRKD3 TECR TAF15 SRR LKAAEAR1 UNG OGFRL1 NT5C3A CENPU RFC5 RECQL4 KNOP1 CCP110 USP1 MYCBP AKAP7 CTPS1 CEP135 CDC25C TMEM123 BARD1 PPP4R1 LRR1 MSH2 RIF1 ORAI1 NUP107 SUV39H2 ARHGAP21 MCUR1 BRD7 MESP1 FBXO21 SPTB AKT1 CACYBP DHX15 SMC6 RAB23 RCC2 SYT10 CNP EED CPAP AFG2A RNF168 MSANTD3 TONSL EIF4A3 CIAO2A DERL2 NAGK CCDC14 FAM111B TEDC1 NHLRC3 TCP1 MIS18A MTRFR PRIM2 TLN2 CAMK1 BLVRA BAZ1A CLN6 NAP1L4 MBD4 NAP1L1 CHRAC1 NAB1 ISOC1 HES6 MCM6 WDR5 MPDU1 ZWILCH MYO9B H2AC20 SF3B3 CHAF1A PRADC1 ADIPOR1 G3BP1 EVL CPSF3 VRK1 MCM10 CMAS SUPT16H EPB41L3 TPM3 QSER1 E2F1 SPIN4 NFIC SRSF10 EME1 CAPRIN1 MBD3 NLRP1 ARK2C NUP58 ATG3 RBBP8 NTAQ1 RAB27A TCEAL7 ZFAND2B LIMS1 ARL2 LMF2 AMDHD2 LRRC45 TCF19 CMSS1 ELP5 KDELR2 PET117 PKD2 HEXB SNTB2 TOP3A KIF2A PAXX HAUS5 MRPS11 OSGEP NUP62 RAD23A MTHFD1 RANBP17 CTDSPL2 CFAP20 EXOSC9 ASRGL1 TCEAL3 IPO9 VPS29 PRPSAP1 ATP1B3 MASTL RPN2 RFWD3 MPRIP TMEM14C BTG3 TMEM243 GPD2 KPNB1 SMC1A BTBD6 DHCR24 WEE1 URI1 COA1 SLC36A4 POLR2H HEBP1 PDS5A DHRS11 ZNF83 AP2S1 CFAP119 CCNE1 RNASEH2C ECI1 SIVA1 CAND1 RAP2A CEBPG MRM2 HAUS8 MRPL17 NUDT8 PHTF1 RAD54L SEC11A RNF157 CENPV AMOTL1 AP1M1 RPA1 PARP2 UBR7 SRSF2 GGNBP2 SLF2 UBE2I DPYSL2 TMEM54 SUMO3 HNRNPF CEP97 GGA2 FANCL GALNT1 PYCR2 DUT SKP2 TIPIN RAD9A TFDP1 NPNT RNASEH2B GINS3 RFC3 PIDD1 MAGT1 ACD NXT1 CARHSP1 NUP85 PHTF2 XRCC3 DDT HMGA1 NINJ1 FAM184A TEX30 CENPB CEP57L1 SPATA33 LSM8 HAT1 IPO5 UTP11 ADSS2 SLC37A4 NUP50 PFKL PGAM1 ENOPH1 NSMCE4A PASK LSM2 PAWR CDC6 EIF1AX CSTF3 TIFA LIN7B SUMO2 ARL5B HMGXB4 HDGFL3 TUBGCP3 METTL21A GAMT TOE1 SLC71A2 PHF20 IPO7 RFC4 DDIAS MLH1 CEP57 POLE2 IMPDH2 MEA1 OLA1 SESTD1 C1orf21 STAT1 RNPS1 TMEM97 PANK2 THOC3 FKBP5 FBXO17 PRKDC TMEM116 MCM5 DTL ARL4C CHEK1 TYRO3 CBFB HNRNPAB LSM6 RCN1 TIMP2 ATAD3A KATNB1 C17orf58 POLE MAGI1 POLA1 ARL3 TMEM237 NCAPH2 UCHL5 E2F8 KLHL42 BRD3 ANKRD36 TMED5 MPHOSPH9 LIG1 ZDHHC6 MNS1 DHX9 TUG1 GINS2 IFT25 KNTC1 CEP152 PSMD14 ZNF219 PEA15 SIGMAR1 AGO2 TALDO1 TTL CCDC167 LRRCC1 RBBP4 MAGOHB RFC1 CNOT10 ZDHHC13 HACD3 GGCT MAPK1IP1L MCM4 SMCHD1 DERL3 APLP1 DDAH1 USP48 CLGN DICER1 GTPBP1 CENPS FOXRED2 PLSCR1 HPRT1 CIB2 MTHFD2 METRN TMEM38B SFR1 TOPBP1 CABLES2 ABHD3 GKAP1 SRGAP2B TMEM107 MMS22L PRXL2A GTF2H2 ARL6IP6 ADNP2 THAP7 IKBIP POP7 CENPX INAFM1 CD320 RAD1 PLCXD1 CTNNAL1 TIMM21 RBM17 CEP78 RGS12 USP37 SEPTIN8 SDHAF3 MRPS26 MRPL57 CEP15 PTPMT1 SAP30 RASSF1 WDR54 MTCH1 NELFE ITGB1BP1 SCMH1 NABP2 SNRNP25 PGAP6 CDC45 CTDSPL PIERCE1 CDT1 EIF4EBP1 DNPH1 SCML1 SFMBT1 RCC1 HSPA13 CEP295 NETO2 EEF1E1 PI4KA PPIH POLD3 IDI1 RNF138 CENPP PAQR4 NUP62CL GUSB PLK4 C1orf35 C11orf24 NQO2 SNRPA NTAN1 FIGNL1 SLC25A19 SNRPE CTCF H1-3 JADE1 GMNN SMARCA5 PRPS2 PSMG1 UHRF2 MBOAT2 DCK PDS5B CENPQ DHFR ALYREF BCL7C PKN3 XRCC2 CENPC NSD3 TMEM179 TMEM245 ICMT SRPK1 YPEL1 ASF1B ING2 NRM REV1 HINT2 VSIG10 ERGIC2 STAG1 IMPA2 SAMD1 TP53I11 PNN HIRIP3 SF3B2 TRIM56 PGRMC2 DYNLT1 C2orf69 CYREN PPIG FAM114A1 NOP56 NEDD1 WDR76 AHCY NR1D1 ENHO RANBP1 SCN1B ZNF326 RALY NUP153 FNDC10 STX2 SLC39A8 NAE1 SLC16A1 BRCA1 GINS1 PMM1 FAF1 GNB5 TGOLN2 SMARCC1 SLC2A4RG CERK EPS8 NR2C2AP HES4 PRIMPOL SPSB4 TUBG1 MANF UBA2 KANK2 PRKACA CDK10 SLBP PMS1 UHRF1 UNK BICC1 FUS CYB5B AK3 PHF10 ARHGAP33 SVIP PKMYT1 NMRAL1 SENP2 CTSV SNAP29 E2F2 ATAD2 MELK ELOVL5 RAD51AP1 WSB2 CCNE2 CD58 DHRS13 BRI3BP ELP6 PBX3 RRM1 DDX46 PAICS ABHD12 BAX TMEM160 FANCG STK24 CKLF CAMK2B MRPL37 POLE4 CDC5L GLRX2 TMA16 NAA50 PHF1 CDCA5 CREB3L4 FAM111A CCHCR1 SORBS3 SEMA4D IFI27L1 RUSC1 BAZ1B PHF5A DIAPH1 EIF2AK2 SRRT ULK2 CORO6 UQCC2 TARDBP SDF2L1 SERTAD4 OGG1 IFT22 HAUS6 COQ2 SUZ12 PXMP2 HPF1 TIMELESS PSMG2 IVNS1ABP HSPD1 RFC2 DCAKD ZNF367 C21orf58 ACAA2 GCHFR MCM2 TFAM CHAMP1 POLR2D NENF AKR7A2 HAUS1 PRIM1 METTL9 TTLL7 KHSRP PIGX CHAC2 SPATS2 PPP5C TEDC2 RAD51D SF3B4 CDK2 CDCA7 NUP210 ACP1 TACC1 H1-4 DONSON DGCR6L CHTF18 NCAPD3 RRAGD ARHGDIA KEAP1 POLA2 TP53I13 CISD2 FBXO5 TMEM18 ATAD5 DGCR8 CENPL ELF2 CDCA4 SAC3D1 RAC3 RASSF7 BRCA2 MCMBP EMD NCKIPSD BCL7B RAD51C CCND3 ANKLE2 RPL22L1 RABIF SLC20A1 SRD5A3 CASP8AP2 DNAJC1 BLOC1S1 GPC6 ARGLU1 PHACTR4 DERA KCTD9 PA2G4 COL9A1 SOX15 CENPO ARPC5L SH3GLB2 GNAQ TOR3A N4BP2 ARRB2 FANCD2 RHNO1 PBRM1 TSPAN4 DSCC1 POLQ GMPS ZDHHC12 RANBP9 GNA11 GPX8 ZNF714 CNIH2 ARF6 MAST2 HNRNPUL2 LTBP1 POGLUT3 AIDA RPA2 ICA1L TMEM98 LIN54 DSN1 PSMC3IP GMPPB GINS4 THOP1 PITHD1 GALNT16 VOPP1 DNMT1 GJC1 POMGNT2 RAD51 VCAN UFD1 ST3GAL4 SKA3 NDUFAF6
Column: 41467_2024_54337_MOESM7_ESM.xlsx-Proliferating_CM_1-Proliferating_CM_1

Genes (1189): TFAM TMED5 WDR54 DUT PM20D2 CEP57 PEG10 ORAI1 WEE1 ESCO2 CMC2 DTYMK EPS8 PRADC1 ZNF367 SLC7A1 TIMM10 CDK4 IGF2BP1 STIM2 PTTG1 RHEB CENPC IFRD2 UBALD2 ARL6IP6 SRGAP2B SNRPB LIN54 BCL7B TPM3 PGAM1 ARID1A EVL UCHL5 AKAP7 POLR2H NFATC2IP PTPMT1 SNRPE C21orf58 PPM1G POLE2 SLC25A28 ANP32B ARL4A SLC37A4 ACOT7 PHGDH N4BP2 PRIM2 NOP56 IFT22 CCNF PGP LSM4 CENPP HNRNPA0 POGLUT3 CDC5L RAD51AP1 GTF2H2 CTDSPL2 STK24 SNRPD1 RCC1 MT-CO2 NTAN1 CDKN2C SF3B2 SLC20A1 CENPK NTAQ1 POC1A DPM2 UHRF2 SDC1 SPC24 IVNS1ABP PHIP DHX9 NUP43 CDCA7L SPSB4 AK3 HAUS1 RCN1 BRCA1 KIF4A CSE1L PARP1 AP1M1 BAZ1B NMRAL1 UNG BAX HAUS2 WDHD1 H2AZ1 CCDC88A DYNLT2B MELK CCDC14 TRIOBP NUP107 METTL21A CEP295 MASTL TECR RBM17 SRPK1 KATNAL1 SMCHD1 RCC2 NASP SUMO3 ZNF93 GLRX2 TIFA NCAPH ADGRA2 LRRC45 CASP8AP2 ZNF326 FBXO21 DYNC2I2 TYRO3 RPSA NUF2 CENPM ARL6IP1 TRIR HTRA2 ARL2 TLN2 PHTF1 TMEM243 ZDHHC6 PARPBP TRIM28 GLO1 ERGIC2 AFG2A GPSM2 FOXM1 TFDP1 POP7 MTHFS SEC11A CBX5 CENPQ ELAVL1 MTCH1 SUZ12 SCMH1 AMDHD2 PPIG SNX7 POLQ CENPV AP2S1 TK1 TMA16 CIC RPA2 CTDSPL NSD3 RABIF TEX30 ENOSF1 MCM2 LMNB1 TPRKB RNF4 SOX15 AUP1 EIF4EBP2 HNRNPDL IFT25 SPDL1 ANP32E SAMD1 HAT1 BARD1 PAWR RFC5 HACD3 CCDC15 RNF26 MYCBP NCAM1 BCL7C BICC1 NABP2 MACROH2A1 TMEM160 GPX8 CCP110 UBA2 CCND3 CENPU SIVA1 ELOVL5 SSX2IP TMEM245 CKLF NDUFAF6 SPTB PRIM1 BCL7A UQCC2 SKA1 DDT MYO19 SMC2 MRPL37 DONSON SPIN4 KANK2 PIMREG MCMBP PKP4 CCDC18 TMEM11 PFN1 ASRGL1 TRIM56 HNRNPAB DHFR FANCI GAMT FBXO5 PRKDC CEP63 LTBP1 CCNE2 H1-4 ARRB2 TEDC2 NUP153 PAICS UTP11 CLGN CD320 CIT SLC2A4RG RABL6 IPO5 H2AC20 NT5C3A CDT1 GTPBP1 SNRPA NUP160 NAGK SPC25 PPP2R3C PRKD3 ADIPOR1 TGOLN2 PKN3 DIAPH3 UBE2I BTBD6 RNF157 KNSTRN SNX5 CCDC82 SRSF2 COMMD4 MIS18A PAQR4 SMC4 CXXC5 NUP210 EXOSC5 GNAI3 DDX11 TRIP13 MZT2B MCM8 FBLN7 CDK10 CNIH2 RAD21 CDC20 CCDC167 UBE2M TCP1 KEAP1 RAB23 MTHFD2 NAA20 MBOAT2 CCM2 GINS1 PRPS2 NQO2 UBE2T B3GAT3 HMGA1 SKA2 VIM COPRS BASP1 CTSV XPO1 MAGT1 GINS3 GPC6 NR2C2AP AMOTL1 PRKACA PTGES3 NUDT21 MYEF2 EZH2 TTLL7 LSM6 DICER1 CACYBP SRSF3 BRCA2 GMPS BCL2L12 SFMBT1 LIMS1 ATG3 CEBPG NAE1 MMD TMEM179 COA1 MRPS11 CHAF1B RAP2A CAMTA1 CHAC2 PPP4R1 CEBPZ ANAPC5 PSMC3IP MCM4 OGG1 RMI1 SNRPF SRR SIGMAR1 ADSS2 ALYREF KBTBD2 TZMP1 TOMM5 ANLN SPATA33 UHRF1 SGO2 BIRC5 H2AZ2 RDX RALY EIF2AK2 DLGAP5 PARP2 SMCO4 ATP23 RANBP9 SLF2 NUP155 PNRC2 MIS18BP1 MMS22L CEP57L1 DNAJC9 ZWILCH KCTD9 SEMA4D CLSPN CYB5B CISD2 CHEK2 OSBPL8 PHTF2 POLR2J SRM CKS1B LIG1 SNRNP25 EXOSC9 SEPHS1 ZGRF1 CCNE1 PFKL CKB MTOR RRM2 TEDC1 SYNE2 NELFE ANKRD36C CCNB2 PSIP1 LYPD6 TOP2A CHAF1A NUP62 TIMM21 TTF2 YEATS4 KLHL23 HAUS6 ACTL6A NUP50 RANBP17 XRCC1 NUP85 KIF22 GNAQ DNAJC1 GGCT TMEM54 TUBB DHRS13 UBE2C RNF138 POLD2 BLOC1S1 NCAPD2 TMEM18 MAGOHB MNS1 INAFM1 NANS SLC39A8 SRSF7 PYCR2 IPO9 CAPRIN1 EIF4A3 PAFAH1B3 KIFC1 ITGB3BP FADS1 SLC25A10 RBMX USP1 CAND1 CENPB SAE1 PA2G4 TP53I11 HINT1 HSPD1 FKBP5 ADCY1 ARL5B CD58 SP3 HELLS PLSCR1 ZNF83 STMN1 MTHFD1 EPB41L3 PGRMC2 VSIG10 ZDHHC12 HAUS5 BUB1B CKAP2 EXOSC8 RPL22L1 TMSB15A DERA PLP2 DNPH1 DPYSL2 TYMS RPP25 AHCY GGA2 KLHL42 PCLAF MAD2L1 IMPA2 RNASEH2B POLD1 ATP1B3 H1-3 OLA1 HNRNPA3 C4orf46 SRSF10 CTNNAL1 CFAP20 SLC25A1 FUS CDKN3 FANCG TAF15 SANBR TMEM107 MRPL17 NDC80 AKT1 NAP1L1 GJC1 IKBIP PSMC3 HNRNPF RHNO1 TPR KIF14 ASF1B PHF10 MGST1 LSM5 ARGLU1 ATAD2 H1-10 MRPS26 PBK AUNIP TMEM123 KIF11 ABHD3 ACAT2 ARPC5L SKA3 SUPT16H NCAPG BUB1 GMPPB TPX2 DDAH1 KLF11 C9orf40 NCKIPSD ANKLE2 BRD7 NEDD1 CAMK2B FANCL KLHDC3 HNRNPUL2 DGCR6L LMF2 IER3IP1 AURKB CEP97 LRRCC1 TSPAN5 F8A1 SLC43A3 C17orf58 TARDBP HNRNPD MACROD1 SESTD1 CALU MAST2 PRC1 PMM1 PCM1 PEA15 KIF2A CLIC1 PRIMPOL CENPE CDC45 DHRS11 GINS2 NHLRC3 CDK1 FABP5 PAXX USP37 H2AX SMARCA5 ST3GAL4 PITHD1 RNPS1 KMT5A DBI LSM2 ARHGEF10 CIAO2A NCAPH2 FOXP4 EBP SENP2 KIF15 ARHGAP11A MKI67 RNASEH2C CNPY3 POLR3K SCD5 TACC3 CDC25A DDIAS LMNB2 DGCR8 AKR7A2 SPAG5 E2F3 SGO1 THOC3 RAD54L LKAAEAR1 CNTLN STAG2 RGS12 ZNF738 RFC2 CDCA3 FOXRED2 H1-5 CDCA7 DIAPH1 CEP15 NUDT15 VRK1 SHMT2 H4C3 MCM5 CDC25B SLC36A4 MEA1 TIPIN TMEM237 DBF4 CDK5RAP2 TMEM109 UNK NONO ACAA2 PLCE1 TONSL SHMT1 CCDC137 RFC3 HAMP DERL3 COPS3 KIF23 SCCPDH SVIP PPIH ZWINT PHF1 UBE2S NAP1L4 ACP1 RUSC1 UCK1 RBBP7 E2F8 DAXX NSD2 RASSF7 ARL4C STAT1 NUSAP1 HMGXB4 RPP30 TTK GPAA1 EIF1AX NMRK2 CDKN2D H1-1 DDX46 CABLES2 GUSB SET BTG3 CKS2 ENOPH1 PDS5A TUBG1 HMGN5 SRRT CENPH PRKCSH PTN CENPL TLNRD1 ACD MND1 RAB27A PKMYT1 RBBP4 ARL3 NCAPG2 TMPO MCM3 CBX3 AGO2 DUSP23 RFC4 URI1 MAPK1 SLC16A1 SNTB2 RPA1 CENPO HNRNPU NPNT LRRC58 PRPSAP1 ANKRD9 KNTC1 CENPW ZNF704 CHEK1 NUCB2 KATNB1 MRE11 SORBS3 FNDC10 SAP30 PIN1 WSB2 HES6 CDK16 APLP1 ADNP2 PHF13 MANF SF3B4 WDR76 C11orf24 JPT1 CCNA2 NAB1 EED CNP NUDT1 USP31 TMEM106C ZNF219 OSGEP RIF1 EEF1E1 ICMT PNKP SYT10 GINS4 SMARCC1 MAPK9 HSP90AA1 GUCD1 EEF1B2 DHX15 CDCA2 RBBP8 MSH6 RAN HPF1 DTL ECI1 TMUB1 GGH PLCXD1 CSRP2 MYO9B ATAD5 RANBP1 SNAP29 NFIC VPS29 ARHGAP33 CDCA5 HDAC2 MRPS16 SMC6 HMGN2 TPGS2 NAA50 SLC1A4 HMGN1 MCUR1 EMC9 TUBB6 RFC1 HMMR CENPN HADH KHDRBS1 FIGNL1 MYBL1 CEP131 ELP6 ZNF714 CREB3L4 ILF3 ATAD3A MCM7 DYNLT1 MAGI1 FST STX2 MESD TMEM38B COQ2 SPATS2 ACAP3 CIB2 RAD51C AIDA GGNBP2 MCM10 TMEM97 MRPL57 ANAPC11 GMNN RACGAP1 STAG1 PPP5C RPN2 MZT2A BRIP1 CCDC34 SMC5 TOR3A TBC1D1 CHTF18 TMEM70 OXR1 NUP62CL CMSS1 CNOT10 GANAB HYI WDR5 NUP58 TACC1 KIF20B KDELR2 PANK2 SPECC1 ZDHHC16 MAD2L2 NR1D1 FARSB FEN1 RAD51D RAB5IF DSN1 E2F2 CAMK1 MESP1 PNN SFR1 ECT2 POLA1 CERK CBFB HNRNPA2B1 ARK2C HIRIP3 ENHO ABHD12 METTL9 IFNGR2 RB1 SLC71A2 RRAGD PGAP6 PRR11 PSMG1 C12orf75 ICA1L RAD23A ARF6 REV1 ING2 UBR7 TALDO1 CKAP5 FAM114A1 LRRC59 MXD3 CEP78 NANOS1 PTMA PCNA DEGS1 NMU CEP135 G3BP1 PHF20 METRN MPDU1 POLE4 PASK BRI3BP FDPS RAC3 HMGB2 TOP3A MLH1 NLRP1 MZT1 HMGB1 DSCC1 CDCA4 PDS5B HINT2 PIERCE1 CDC6 MGME1 GALNT1 EIF4EBP1 COL9A1 GPD2 TXNRD1 SKP2 C1orf35 BLVRA CIP2A CSPG5 FUZ TP53I13 TTL VCAN PLK4 SHCBP1 VOPP1 TOPBP1 ZDHHC13 NT5M RAD51 FANCD2 ENO2 KPNB1 ZFAND2B FADS2 QSER1 PIDD1 TCF19 DNA2 RASSF1 PPIF PBRM1 POMGNT2 HSPA13 SF3B3 TUBA1B TMEM14C CKAP2L HPRT1 LSM3 FXYD6 GALNT16 ODF2 TSPAN4 CCHCR1 FAM161A IDH2 USP48 POLD3 CTPS1 PXMP2 TCEAL7 PRPF4 CDK2 HNRNPUL1 NSMCE4A RNASEH2A VKORC1 SH3GLB2 PMS1 SMTN MYH10 PET117 RPS20 PGRMC1 ARHGAP21 PHF19 GTSE1 ARPP19 MTRFR KIF2C POLR2D GKAP1 CMAS NEURL1B BAZ1A FN3KRP KNOP1 PRPS1 MLEC CBX1 OGFRL1 FANCA PKD2 NRM IPO7 THAP7 SRD5A3 RPS2 CARHSP1 UFD1 HAUS8 DHCR24 OIP5 MBD4 B4GALT2 DEPDC1 SCN1B RNF168 BLM TRA2B RPL39L CTCF SUGP2 SDC2 RPA3 NCAPD3 MPRIP APOLD1 SAYSD1 SAC3D1 KHSRP YPEL1 NXT1 CFAP119 HNRNPL ELF2 CEP55 SDF2L1 TUG1 SLC25A19 FAM111A ACYP1 TUBB4B GNA11 NETO2 FAM111B TIMELESS DDX39A TRIM37 ADCK2 SSRP1 SMC1A PPIA CENPA CTBP1 PALM IMMP1L POLE3 FAM184A ISOC1 MSANTD3 FBXO17 VMA21 SLBP ANKRD36 CHRAC1 RMI2 MAPK1IP1L COX17 AHI1 SFPQ HEG1 GNB5 HEXB HMGB3 LSM8 NUDT8 AGAP1 PI4KA COMTD1 YWHAH RNPEPL1 NENF IGFBP2 DCK CPAP E2F1 POLE ILF2 IDI1 XRCC3 BRIX1 CYREN PSMG2 TOE1 UCP2 SMARCA4 EME1 RTKN2 MCM6 KNL1 RCCD1 RFWD3 PRXL2A RECQL4 CDCA8 TIMP2 RAD1 EMD IMPDH2 JADE1 CDC25C SMC3 HLTF MBD3 XRCC5 FAF1 XRCC2 BRD3 MPHOSPH9 ASPM TUBGCP3 PIGX HJURP SASS6 MAZ ELP5 NINJ1 POLA2 CEP152 MRM2 BUB3 ACTN1 C1orf21 MSH2 CPSF3 CENPF SF3A2 NT5DC2 PTBP1 ULK2 HEBP1 MYBL2 CSTF3 DCAKD PSRC1 ORC6 MT-ND4 SCML1 DERL2 LAGE3 ZNF530 LACTB2 DNMT1 TMEM116 ARPC1A NUCKS1 SPTSSA CHAMP1 CLN6 RDM1 THOP1 IFI27L1 ATP6V0E2 C2orf69 DCTPP1 RAD9A LRR1 GCHFR SDHAF3 SERTAD4 TCEAL3 LIN7B WBP11 ITGB1BP1 DEK PHACTR4 RRM1 CORO6 ARHGAP11B CCDC74A EXO1 SLF1 PHF5A SUV39H2 ARHGDIA HES4 PSMD14 PRTFDC1 PTPN18 SUMO2 SNRPG TMEM98 PBX3
Column: 41467_2024_54337_MOESM7_ESM.xlsx-Proliferating_CM_1-gene

Genes (484): AHNAK HNRNPR ECT2 PCLAF RPSA PRPF40A PIF1 GAS2L3 MORF4L1 RANGAP1 SPC24 NR2F1 TPRKB GLRX CCNG1 NONO CSNK1A1 TXNDC17 ACTN1 DCTN3 TESMIN ASXL1 KANK1 MXD3 HMGB2 CCNA1 RPS21 CYTH2 DIAPH3 TOP2A RAC1 RPS27L ITGB1 RPL39L SAPCD2 FSTL1 HMG20B CKAP2L ITGB3BP KIF5B PTN ORMDL2 CALM2 HSP90AA1 SRSF7 RUVBL2 HNRNPH3 KLF6 ACOT7 ATF5 CBX3 GLRX5 RPLP1 CLIC4 FXYD6 EWSR1 EEF1B2 COL1A1 LSM4 MKI67 YWHAQ MYEF2 NEURL1B GATA4 TUBA1C H2AC6 TRIR MAPRE1 HYI HMGN2 FKBP2 JPT1 SKA2 YWHAZ FAAH MND1 CDCA8 POC1A RTKN2 NUDT15 LGALS1 HINT1 GNB1 ASPM DBI RHOA KMT5A MYBL2 XRCC6 ELOC CCNB1 RPS20 DTYMK SGO2 PANK3 UXT CENPM ANAPC15 H3-3B SKA1 MARCKS SPA17 CDH2 DYNC2I2 COX17 NECTIN2 PHF19 HES1 CEP70 PTGES3 KIF18A VIM LMNB2 GNAS LMNB1 BUB1 TMSB4X COMMD4 NCAM1 ZNF207 GTF2A2 NSD2 SMARCA4 ILF3 TUBB6 CDK16 DDAH2 SCLT1 SSR2 RACGAP1 KIF20B CKS1B HNRNPC RTN4 ENDOG HNRNPM H1-2 TACC3 MRFAP1 CDC25B MGST3 TMPO HP1BP3 HNRNPK PRR11 TYMS TRIM28 MIS18BP1 CENPF MYH9 PRC1 H1-10 SON CFL1 TIPE1 HMGA2 GGH NCAPH SORD TUBB2A ID4 CCN2 LMNA COMMD6 LSM3 PTP4A1 PTMA RDX SHCBP1 RPS3 SESN3 FXR1 SNRPF CENPA NIPBL RNF5 AKR1C1 GTSE1 SVBP LSM5 H2BC11 MRPL51 NDC80 CCDC74A FLOT1 KIF23 EXOSC8 NEK2 ANP32B PHGDH GASK1B TNMD CCDC88A PARPBP CNIH4 H2AZ1 RPL30 EMC9 PLIN3 EZR DEK GSPT1 HSPB1 CIT ANP32E TXNRD1 SMARCA1 MAP1B UBALD2 ACTN4 SNRPG CKS2 SEPHS1 CCDC18 ECI2 EIF4G2 CCNA2 TMEM141 MACROH2A1 CDK1 RBM3 ADD1 UBE2C SNRPB CSE1L ITGAV TBL1XR1 PEG10 PSRC1 TRMU RPS2 USP22 HMGN3 DLGAP5 CENPH MZT2A NCAPG SPTAN1 HMGN5 FOXM1 RPLP0 MYADM BUB1B RPS29 MAD2L1 KTN1 NBPF14 PABIR2 SRSF3 PSMA7 SEPTIN7 RDM1 BUB3 NDE1 SYNE2 HNRNPA3 FABP5 MTCL2 NOTCH2 PFDN2 CALM3 OIP5 PPIA LDHA ARL6IP1 MORF4L2 NDUFAF3 KIF20A NUCKS1 TRIP13 PCM1 DEPDC1 PPDPF RBMX KHDRBS1 HNRNPA2B1 FAM110A PPP1R14B CENPE NUF2 SERPINH1 RAN PBK ARHGAP11A HDGF PABPC1 RHEB TUBB4B KDM6A CBX5 H1-0 ODF2 SOX11 YWHAE UBE2D2 ANLN GPX4 HNRNPH1 ZNF106 STMN1 ARHGEF39 PIMREG NMU AURKB KIF22 CENPW APOLD1 KNL1 CCNF TMEM106C CCDC34 CKAP2 PCBD2 TRIM16 BCLAF1 KIF2C ACYP1 DDX39A YBX1 TRIOBP MZT1 FAABTP SGO1 PFN1 SAE1 RAD21 NUSAP1 TROAP YWHAB ZNF530 AURKA RNF26 ANAPC11 RPL35 SEPTIN10 SACK1D CLIC1 CCNI UBB CCN1 FUBP1 RCCD1 CDKN3 C12orf75 CCAR1 SMTN HJURP PPP1CC TPX2 G2E3 CANX RPA3 FADS2 PTTG1 SPDL1 PCBP2 GATA6 KIF14 NUDT1 ORC6 CDKN1B VBP1 ZWINT TRA2B NUDCD2 SNRPC DAZAP1 C8orf88 HSP90B1 DBF4 UBE2T KNSTRN HMGB1 LMOD1 COX20 CCT2 CDC20 SPN CALU IGF2BP3 PRTFDC1 CDCA3 MLF2 SRP9 BANF1 BCL2L12 PLK1 TPGS2 RBM8A BIRC5 H3-3A ARPP19 MAP3K20 ARL4A KIFC1 TMSB15A TKT PAFAH1B3 SUN2 IGF2 REXO5 CDCA2 REEP4 HLA-A EIF5A HSD17B11 CEP55 GNG5 RTRAF SNTA1 MZT2B KIF4A PAK4 CDKN2C PGAP1 HMGN1 NQO1 HMMR CBX1 EZH2 CENPK CENPN H2AZ2 ZC2HC1A NUCB2 ACTG1 UBE2S HNRNPU SMC4 PFN2 TUBA1B TLNRD1 C4orf46 TTK CDKN2D NCAPD2 PTMS HNRNPDL MAZ TUBB ATP8B3 UCP2 CIP2A DYNLL1 ATF4 ERH CCNB2 RPL14 BAG3 GDI2 ODC1 EMP3 YWHAH ST13 ILF2 ARPC2 DNAJA4 YTHDF2 CKAP5 RRM2 FANCI RANGRF PIN1 H2BC5 NPC2 CDK5RAP2 ARPC5 SPAG5 SUGP2 HNRNPA1 BZW1 UBE2E3 ARF1 PPP2R5C GPSM2 HMGB3 SFPQ H2AX KPNA2 KIF11 CCT5 SET SPC25 RBM39
Column: 41467_2024_54337_MOESM7_ESM.xlsx-Proliferating_CM_2-Proliferating_CM_2

Genes (497): LMOD1 DCTN3 IGF2 ZNF530 KIF2C ILF2 ACTA2 LSM3 NUDCD2 DEPDC1 NUSAP1 KHDRBS1 MZT2A HSP90B1 HMGB3 TOP2A NIPBL DIAPH3 KIF20A RPL39L COX17 PTMA ZNF207 MND1 RPLP1 MTCL2 SGO2 ERH ODF2 EXOSC8 KNL1 ID1 CEP55 ST13 CALM2 SEPHS1 DBI PPDPF TYMS HJURP FABP5 SCLT1 COMMD4 CYTH2 ELOC ACTB MORF4L2 ANAPC15 RPSA YWHAH HNRNPR PLK1 SRSF7 NEK2 MIS18BP1 ASPM MACROH2A1 UBE2T CCDC18 RPS3 SACK1D ARPC2 RPA3 TIPE1 RBMX BUB3 NPC2 SMTN PFDN2 ACYP1 DAZAP1 TRIR ARHGAP11B KMT5A GSPT1 H1-0 CALM3 CCNB1 NCAM1 ASXL1 SUN2 APOLD1 RBM8A CDKN1B RPL30 UBALD2 H2AZ1 GNB1 MZT1 CENPN SAE1 ARHGAP11A ITGB3BP CCDC88A CCT5 HMGA2 PANK3 CFL1 RDM1 HSD17B11 TRIP13 ENDOG DLGAP5 TMEM141 ECI2 SFPQ SSR2 FKBP2 KIF5B SPC24 SNRPC CKAP5 ECT2 RANGRF RBM3 SKA1 NEURL1B SYNE2 CSRP2 EMC9 GPX4 NUDT15 ANLN CCNA2 XRCC6 HSP90AA1 HMGB1 CSE1L YWHAQ GAS2L3 PIF1 FOXM1 ATF5 KDM6A RRM2 TRIM28 BCL2L12 RCCD1 MYL12A ARL4A OIP5 CNIH4 HNRNPDL CCAR1 GNG5 H2BC5 PTMS TUBB2A RNF5 SNTA1 LDHA CALU EEF1B2 PARPBP CKAP2L TUBA1A FSTL1 HNRNPM CBX5 PHGDH MARCKSL1 HNRNPC CENPH KIF18A CBX1 PCBD2 RACGAP1 SUGP2 SON SMARCA4 RAD21 GTF2A2 MAZ ATP8B3 NCAPH COL1A1 AHNAK CCT2 TUBB6 CENPM TBL1XR1 TUBB4B LAPTM4A FXR1 H1-2 POC1A PRC1 SRP9 FAAH HLA-A GTSE1 MYH9 KIFC1 GASK1B MXD3 RPL35 RAC1 ACOT7 CCNF NONO CENPA CENPW CENPK ACTN4 CKS1B ARL6IP1 CDKN2C SPTAN1 H2BC11 DYNC2I2 SPAG5 BANF1 PPP2R5C EMP3 CDKN2D CLIC1 MGST3 AKR1C1 PCLAF PTTG1 NSD2 MZT2B BIRC5 FANCI RHOA PGRMC1 H2AX COMMD6 GGH TACC3 PIN1 NR2F1 TAGLN NOTCH2 PRPF40A TUBA1B RPS29 STMN1 EIF4G2 FADS2 SKA2 DYNLL1 TUBA1C NMU MYADM DEK SAPCD2 UBB CCN2 CCNG1 PSMA7 ORMDL2 VIM HNRNPA1 RPS20 HMGN3 ARPP19 ANAPC11 KIF4A SPN FUBP1 GATA6 RPS2 ANP32E DBF4 UCP2 PAK4 TMSB4X CDC42EP3 UBE2S ADD1 FXYD6 RTN4 DDAH2 C4orf46 SGO1 H3-3A RNF26 HMG20B CCNI PSRC1 TMEM106C TLNRD1 HP1BP3 MLF2 RTRAF MORF4L1 NECTIN2 PPP1CC KIF22 SOX11 PCM1 HMGN2 PFN1 CKS2 CDK5RAP2 PPP1R14B LGALS1 TPGS2 PPIA KANK1 NUCB2 CENPE MYBL2 HMGB2 KIF23 FAM110A KIF11 ITGAV CANX PLIN3 HNRNPA3 PIMREG TRMU MYEF2 YWHAZ SPDL1 ARPC3 RPS27L YBX1 SNRPG CDH2 NDC80 ANP32B KTN1 NQO1 TUBB NBPF14 MARCKS EIF5A GATA4 UBE2D2 RHEB HNRNPA2B1 TRIOBP LMNB1 ARPC5 ITGB1 PHF19 SNRPB SVBP PTP4A1 ACTG1 ODC1 ACTN1 MAD2L1 NDUFAF3 SET LMNB2 CDK1 SRSF3 NUDT1 BCLAF1 ATF4 G2E3 TPX2 SERPINH1 HSPB1 SMARCA1 YTHDF2 BZW1 TXNDC17 YWHAB MKI67 LSM4 UBE2C PFN2 PRTFDC1 NCAPD2 EWSR1 CKAP2 CLIC4 RBM39 CDC25B HINT1 RAN TROAP RPL14 KNSTRN RPS21 HNRNPK ILF3 PTGES3 BUB1B NUCKS1 ZC2HC1A HYI VBP1 TMSB15A ANXA2 HMGN1 RTKN2 SESN3 CSNK1A1 CENPF COX20 HNRNPU PABIR2 CIP2A LSM5 PRR11 IGF2BP3 PBK NDE1 TPRKB TRA2B FLOT1 DDX39A TMSB10 ORC6 USP22 YWHAE RUVBL2 FAABTP MAP1B SORD ZWINT GLRX5 ARF1 TKT RANGAP1 CDCA3 MAPRE1 H3-3B MRPL51 JPT1 H2AC6 KIF14 GPSM2 C8orf88 CD59 ID4 CCNA1 DTYMK SHCBP1 TRIM16 TNMD TMPO CCN1 H2AZ2 RPLP0 SPC25 CCDC74A BAG3 CDCA2 PABPC1 PCBP2 NUF2 HES1 HMGN5 MRFAP1 PAFAH1B3 BUB1 CCDC34 AURKA HMMR KPNA2 RDX REEP4 LMNA HNRNPH1 EZR SMS TXNRD1 TESMIN PTN EZH2 SMC4 HDGF UBE2E3 GLRX GDI2 GNAS NCAPG TTK CDKN3 KLF6 AURKB ARHGEF39 HNRNPH3 SNRPF CDC20 CCNB2 UXT PGAP1 CDK16 PEG10 CBX3 CIT SPA17 H1-10 CEP70 CDCA8 DNAJA4 C12orf75 KIF20B ZNF106
Column: 41467_2024_54337_MOESM7_ESM.xlsx-Proliferating_CM_2-gene

Genes (36): SEPTIN11 BMP4 HAMP TBX3 ADAMTS1 BASP1 BMP5 VPS8 GNAO1 EFR3B SLIT2 CTSC CD34 CNRIP1 ANXA2 TBX5 EFNB2 GULP1 LBH WIPF3 VSNL1 ID3 CADM1 ACTB PPFIA2 SPOCK1 MYH11 LYPD6 SRSF5 PRKG1 PRDM6 NECAB1 ELAPOR2 CPNE5 NTRK2 RRAD
Column: 41467_2024_54337_MOESM8_ESM.xlsx-Supplementary_Data_5_adult_cSAN-genes

Genes (111): VSNL1 NES CACNA1D POPDC2 PMP22 PTGES3L SLC30A1 ITM2C CMYA5 PPIC ALDH1A1 THSD7A SH3GLB1 NECAB1 MYH7B ATP2A2 RBFOX1 BASP1 EGLN3 BTG1 FRMD4B ESRRG EDNRA PALS2 CAMK2D CSRP3 CRYAB MT1X NEBL SCP2 PDE1A HEBP2 HAMP TNNT2 MTPN CXCL12 NAV2 MYH11 PRDX1 GSTO1 STAU1 WIPF3 GNAO1 ISL1 MT1E CPNE5 PRKG1 MT2A MYL4 DSTN CADPS2 FSD2 NMRK2 MYL9 PRICKLE1 LRRTM3 BMP5 PDGFRA FREM2 MYBPC3 MYH6 BMP7 PGAM2 C1orf105 TBX5 PLN CKM MYL7 SYNPO2L ITGB1BP2 TTN MYL6 EEF1A2 WLS HACD1 MT1G ABCC9 TP53I11 PAM PFKM TRH ACTN2 MYL3 TNFAIP8 LAPTM4B ALDH3A2 HSPB2 HSPB3 ASB2 CAPN3 CPE GULP1 CPVL PTP4A3 KCNJ5 DMD CAV2 SLC8A1 FBXL22 ELAPOR2 BMP4 FITM1 CHRM2 KCNG1 TM7SF2 GLUL TBX3 TLE1 TSPAN2 SLC25A4 TNNC1
Column: 41467_2024_54337_MOESM9_ESM.xlsx-Core_SAN-Core_SAN

Genes (110): CSRP3 SCP2 CAPN3 THSD7A ASB2 NEBL BASP1 PDGFRA PRKG1 TNFAIP8 TNNT2 CAV2 MYH7B MYH6 RBFOX1 SLC30A1 ITM2C MYL4 HAMP BMP7 MYL7 MT1X SH3GLB1 HACD1 SLC8A1 WLS ESRRG ITGB1BP2 FSD2 CMYA5 KCNJ5 MYL3 ATP2A2 EDNRA MYL9 NMRK2 ELAPOR2 POPDC2 FITM1 BMP5 NAV2 MYL6 DSTN GULP1 TBX3 PMP22 MT1G HEBP2 PPIC KCNG1 ALDH3A2 CXCL12 PRICKLE1 CHRM2 GNAO1 PFKM C1orf105 CPNE5 TM7SF2 TLE1 VSNL1 LAPTM4B GLUL HSPB2 CADPS2 GSTO1 FRMD4B ABCC9 LRRTM3 PTGES3L PTP4A3 MYBPC3 CAMK2D FREM2 CRYAB STAU1 NECAB1 FBXL22 TBX5 TP53I11 SLC25A4 TNNC1 ISL1 PDE1A MT1E ALDH1A1 BMP4 PAM TSPAN2 PRDX1 EEF1A2 TTN TRH CPVL BTG1 MTPN PLN HSPB3 WIPF3 ACTN2 PGAM2 CPE SYNPO2L MYH11 EGLN3 CKM NES DMD CACNA1D MT2A
Column: 41467_2024_54337_MOESM9_ESM.xlsx-Core_SAN-gene

Genes (75): PLCB1 HSPB2 CACNA2D2 PGAM2 TNNT2 TNNC1 SYNPO2L GNAO1 ITGB1BP2 MYOM1 ATP2A2 FREM2 MT1X ITGA6 MT1G ELAPOR2 SLCO3A1 DMD ESRRG TRPM3 CLIC5 MT1E SLC30A1 NECAB1 MB CPNE5 CSRP3 TTN NEBL HSPB3 ABLIM1 CAV2 RYR2 CMYA5 NRP1 KCNJ5 SLC8A1 NES RBFOX1 COL4A6 CKM PAM NMRK2 EMC10 BMP5 EDNRA MYH6 MYL3 HRC PRDM6 PDGFRA ASB2 MYH11 CAPN3 PDE1A COL4A5 ADAM11 THSD7A MT2A TBX3 MYBPC3 ATF7IP2 MT-ND6 TRMT9B CACNA1D HAMP PLCL1 ALDH1A1 CXCL12 MYH7B PLN BMP7 C1orf105 GLUL TBX5
Column: 41467_2024_54337_MOESM9_ESM.xlsx-Sinus_Venosus-gene

Genes (431): FLRT2 G0S2 SRRM4 HRH2 DLG1 HBEGF TGFB2 GPM6A HOPX KCNE5 ZNF385D MAP1B TXNDC17 PLTP PAG1 NEFL PFKFB3 NID2 AHNAK ZNF385B ALDOC NENF FLNA EHD2 DUSP2 RBP1 GHR TANC2 ACTG1 PIK3R1 APOE PKDCC COL1A2 PHLDA1 DUSP5 CLSTN2 ATP2B1 FYN GATA6 FZD1 ATP1A2 RBM22 BSCL2 RAMP2 SEMA3A CNN1 VCAN RASL12 ACTN1 FSTL1 DAP ADI1 EMILIN2 CEBPD SGK1 EMP3 IGFL2 RHOB HUNK SYNM AGT DENND2A AHCYL1 IER3 LRRC10 MATN2 COL4A2 PROCR SELENOM KLHDC8B BCL2A1 NFKBIA COL5A2 RGS6 NUPR1 SSPN COL9A3 ATF3 PALMD PMEPA1 NUCB1 RYBP CHMP2B SLC7A2 WFDC1 ZNF503 EPS8 CALN1 IFI27L2 EGR1 TMEM88 PPIB GPC4 TIMP1 GALNT10 PDCD4 KIF1A TECRL MICAL2 SEMA6A PLEKHA5 RBM38 AXL COL4A1 SH3BGR NYNRIN NRXN1 PRSS23 COL14A1 CEND1 CLU A2M KLHL4 PKIA DCP1A CDKN1C CCN2 MARCKS TSPAN18 SH3BGRL3 RRBP1 BIN1 SPHKAP NR4A1 MAST4 PPFIA2 FEZ1 FMOD TSPAN9 NRP2 SLC22A17 MEIS3 PPFIBP1 RICTOR HMGN1 DEPP1 OBSCN BDKRB1 ADCY5 NHERF1 HSPB6 SEMA3C NICOL1 ATP1B3 CNTFR PLCB4 COL18A1 BTG2 OSR1 TPM3 NFKBIZ KLHL41 AKIRIN2 CCND3 TRAF5 GRAMD1B SFRP2 PITX2 SOX4 MAGED2 DSEL ACTN4 PLS3 PGRMC1 PLEKHO1 ISYNA1 COL6A2 SCD5 AQP1 KIF26B RIN2 DHRS9 FAM20A PLBD1 MAN1C1 PAK1 SCN5A FN1 BCHE MZT2A SHOX2 AKAP12 SULF2 MOK RCAN1 LGALS3BP ENTREP1 ETS1 GLIPR2 RCAN2 SEMA3D DES LTBP3 ADAMTS9 IRAG1 OTUD1 S100A10 MRC2 FHL1 ATP2B4 TENM2 DKK3 SLC24A3 BOC MYLK PLK2 DPP7 COL6A3 KLF6 GJA1 USP9X SLC39A4 ACTB CFI NCAM1 SYPL1 AEBP1 RHOBTB1 RXRG S100A16 CSRP2 NUDT4 RDH14 LGMN DUSP23 COPZ2 STRA6 PRR16 CSRNP1 CELF2 KLF10 PPP1R14A CCDC3 GPRC5B SPON1 MTSS1 TMSB10 PDE3A LGALS1 GATM MXRA8 NFIA PWWP3B HES1 FXYD5 SLC26A2 PPP1R15A PRKAR2B MFAP2 F2R BEX1 TJP2 PDLIM4 FXYD6 PTGDS MFAP4 SLC2A3 EHD3 TGFB1I1 PRNP DYRK2 SNCAIP SESN3 TENT5A LGALS3 CPXM1 FTL LDAF1 TMEM141 SERPINI1 TAGLN CCND1 GPC3 CCDC80 MARCKSL1 FBXO32 SIPA1L2 LBH TPST2 CFC1 TMEM132A HOXB4 ADGRB2 ATP6AP2 LEFTY2 IQGAP2 GLRX TSC22D3 MYOZ1 RAB33A OSBP2 SOD3 IER2 IFITM3 FXYD1 MGP BCAM TIMP2 SPARC MBP YWHAQ ELN NREP SSBP4 PTN TSC22D2 PRDX6 CKB ZNF385A SERPINF1 ACTC1 AKAP9 RAMP1 RBFOX2 FILIP1 MFGE8 FKBP10 SLC3A2 NME4 TENM3 ATP8A2 TNS1 CTTNBP2 NOS1AP ADAMTS5 SPMIP1 TNNI3 SFRP5 LITAF MTUS2 PRRX1 LMOD1 S100A13 CD83 NIBAN1 ROGDI WNT2B KCNA5 AFAP1 CALD1 ZNF611 PDLIM3 ANGPT1 HSPB8 AKR1B1 GATA5 PIM1 LASP1NB FOS BSG XPO4 IL17B NFIB MAP2K3 BST2 PCDH7 C11orf96 ZFPM2 CDC42EP5 S100A6 MIDN COL3A1 NUAK1 COL6A1 NPW GABARAPL1 LTBP4 GJA5 MAFF CYB5A CCDC183 SEMA6D GADD45B TUBA1A EML4 TPGS1 S1PR3 SVIL NEDD9 LRRC17 THBS1 CRABP2 ZNF83 COL1A1 MYH10 DUSP1 LGI2 TCEAL7 GBP1 BHLHE41 NQO1 CNN3 GABRB2 C1QTNF1 JUNB PPP1R3C AP1S2 ZFP36L1 BMERB1 ACTA2 SLC38A2 TSPAN5 SERPINH1 NPDC1 ZNF281 GSN SFRP1 STXBP6 IGFBP4 TMSB4X KCNJ3 SAT1 ARID5B DNAJC15 CCN1 FAM13C EGFR SYNPO DPYSL3 OAZ2 MIDEAS KLF2 OSBPL1A IRF2BP2 PARD6B INHBA LIMS1 SGCD TGFB1 IFI6 LOXL1
Column: 41467_2024_54337_MOESM9_ESM.xlsx-Transition_Zone-Transition_Zone; 41467_2024_54337_MOESM9_ESM.xlsx-Transition_Zone-gene

Paper: PMC11603134 (part 3 of 5)
